Paper: PMC7000481
Gene lists read by software from the paper's tables and supplementary files (Rummagene). Names were converted to human gene symbols, whatever the organism studied; row order is not kept.

Column: hs9-4-e319-s002.xlsx-Sup_Table_1-Supplemental_Table_1_List_of_primers_used_in_this_study
Caption: Supplemental Digital Content
Genes (9): ATP5F1B, BMP2, GAPDH, GLIS2, HAND1, NANOG, NEUROD1, POU5F1, YWHAZ

Column: hs9-4-e319-s002.xlsx-Sup_Table_3-Supplemental_Table_3_Table_of_counts_RPKM_for_the_genes_deregulated_in_common_in_both_iPSC_and_AMKL_leukemic_blasts
Caption: Supplemental Digital Content
Genes (99): ABHD2, ABLIM1, ADD3, ADRA2A, ALAS2, ANK3, ANXA2, ASPH, ASS1, BMP2, BNIP3, BST2, CCND2, CD37, CD44, CD53, CLCN3, CLEC11A, CPPED1, CREG1, CRISP3, CSTB, CTSW, CXXC4, CYBA, CYTL1, DALRD3, DCK, DIPK1A, DNAJC6, DOCK2, DOK5, EHD3, ELK3, ELL2, ETS2, FAH, GAS2L1, GATA3, GATM, GNAZ, GNLY, GP5, GPX1, HCLS1, IGFBP7, IMPDH2, ITGB3, ITM2A, KANK1, KHK, LGR4, LONRF3, LPIN2, LTC4S, LTK, MCF2L, MPP1, MT1F, MT1G, MT1X, MT2A, MXRA7, NBL1, NCAM1, NENF, NOS1AP, NRGN, PF4, PIP5K1C, PITPNC1, PLEKHG3, PLS3, PLXNC1, PPBP, PRKCB, PRRG1, PTGER2, PTPN6, RAB38, RASSF2, RUNX1T1, SALL2, SLC25A37, SLITRK5, SMAD3, SPI1, SPINK2, SPOCK1, STAC, STAP2, STAT5B, TALDO1, TGIF1, TGM2, UBAC1, VASH1, VIM, VPS37C
